Gene lists read by software from the paper's tables and supplementary files (Rummagene). Names were converted to human gene symbols, whatever the organism studied; row order is not kept.

Genes (2321): ABAT, ABCA1, ABCA13, ABCA2, ABCA3, ABCA7, ABCB1, ABCB4, ABCB8, ABCC1, ABCC10, ABCC2, ABCC3, ABCC4, ABCC5, ABCC6, ABCG1, ABCG2, ABHD12, ABHD16A, ABI3BP, ABL1, ACACA, ACACB, ACE, ACKR1, ACLY, ACP1, ACP2, ACP3, ACP5, ACP6, ACRBP, ACTN1, ACTN4, ACVR1, ACVR1B, ACVR1C, ACVR2A, ACVR2B, ACVRL1, ADA, ADA2, ADAM10, ADAM12, ADAM17, ADAM23, ADAM28, ADAM8, ADAM9, ADAMDEC1, ADAMTS1, ADAMTS10, ADAMTS13, ADAMTS17, ADAMTS2, ADAMTS4, ADAMTS5, ADAMTS6, ADAMTS8, ADAMTSL4, ADGRE2, ADGRE3, ADGRG1, ADGRG3, ADGRL1, ADH5, ADHFE1, ADK, ADM, ADM2, ADORA1, ADORA2A, ADORA2B, ADRA2A, ADRB1, ADRB2, AEBP1, AGA, AGER, AGGF1, AGPAT2, AGRN, AGRP, AHCY, AHR, AIMP1, AKR1A1, AKR1B1, AKR1C1, AKR1C2, AKR1C3, AKT1, AKT2, AKT3, ALCAM, ALDH16A1, ALDH1A1, ALDH1A2, ALDH1B1, ALDH2, ALDH3A2, ALDH3B1, ALDH4A1, ALDH5A1, ALDH6A1, ALDH7A1, ALDH8A1, ALDH9A1, ALOX12, ALOX15, ALOX15B, ALOX5, ALOX5AP, ALPL, AMD1, AMH, AMPD3, AMY2B, ANG, ANGPT1, ANGPT2, ANGPTL6, ANKK1, ANPEP, ANTXR2, ANXA1, ANXA2, AOAH, APAF1, APEX1, APH1A, APH1B, APOA2, APOBEC3A, APOBEC3G, APOD, APOL1, APOM, APP, AQP1, ARNT, ARSA, ARSG, ASGR1, ASIC1, ASIC3, ATF1, ATG4B, ATG4C, ATIC, ATM, ATP1A4, ATP1B1, ATP1B2, ATP1B3, ATP2A1, ATP2A2, ATP2A3, ATP2B2, ATP2B4, ATP2C1, ATP2C2, ATP7B, ATR, ATRAID, ATRN, AURKA, AURKB, AURKC, AXIN2, AXL, AZIN1, B2M, B4GALT1, BACE1, BACE2, BAD, BAMBI, BCAT1, BCL2, BCL2A1, BCL2L1, BCL2L2, BCR, BGLAP, BICD1, BIRC2, BIRC3, BIRC5, BLK, BLM, BMP1, BMP2K, BMP6, BMP8A, BMP8B, BMPR2, BOLA1, BOLA3, BPHL, BPI, BPNT1, BRAF, BRCA1, BRD2, BRD3, BRPF3, BRSK1, BRSK2, BSG, BST1, BST2, BTD, BTLA, BTN3A1, BTN3A2, BTN3A3, BTNL8, C1QA, C1QB, C1QC, C1QTNF6, C2, C3, C4A, C4B, C4BPA, C4BPB, C5, C5AR1, C6orf120, CA11, CA13, CA14, CA2, CA4, CA6, CA8, CACNA1A, CACNA1C, CACNA1D, CACNA1E, CACNA1H, CACNA1I, CACNA2D2, CACNA2D3, CACNA2D4, CACNB2, CACNB3, CACNB4, CACNG6, CACNG8, CAD, CALCRL, CALM1, CALM2, CALM3, CALU, CAMK1, CAMK1D, CAMK2D, CAMK2G, CAMK4, CAMKK1, CAMKK2, CAPN1, CAPN2, CAPNS1, CAPZA1, CAPZA2, CARM1, CASP1, CASP2, CASP3, CASP6, CASP7, CASP8, CASP9, CAT, CATSPER1, CATSPER2, CBLN3, CBR1, CBR3, CCDC3, CCL2, CCL23, CCL25, CCL28, CCL3L3, CCL4, CCL4L1, CCL5, CCL8, CCN2, CCNA1, CCNB1, CCND1, CCND2, CCND3, CCNE1, CCNE2, CCNH, CCNT1, CCR1, CCR10, CCR2, CCR3, CCR4, CCR5, CCR6, CCR7, CCR8, CCR9, CCRL2, CD101, CD109, CD14, CD151, CD160, CD164, CD164L2, CD177, CD180, CD1A, CD1B, CD1C, CD1E, CD2, CD200, CD200R1, CD207, CD209, CD22, CD226, CD244, CD247, CD248, CD27, CD274, CD28, CD300A, CD300C, CD300E, CD300LB, CD300LD, CD300LF, CD302, CD320, CD33, CD34, CD36, CD37, CD38, CD3D, CD3E, CD3G, CD4, CD40, CD44, CD46, CD47, CD48, CD5, CD52, CD53, CD55, CD58, CD59, CD6, CD63, CD68, CD7, CD70, CD72, CD79B, CD81, CD82, CD83, CD84, CD86, CD8A, CD8B, CD9, CD93, CD96, CDA, CDC25A, CDC25B, CDC42, CDC42BPA, CDC42BPB, CDC42BPG, CDC7, CDCP1, CDH1, CDH13, CDH2, CDK10, CDK11A, CDK11B, CDK12, CDK13, CDK14, CDK15, CDK17, CDK18, CDK19, CDK2, CDK20, CDK3, CDK4, CDK5R1, CDK6, CDK7, CDK8, CDK9, CDKL1, CDKL3, CDKN1A, CEACAM3, CEL, CELA1, CELSR1, CELSR2, CELSR3, CES1, CES2, CES4A, CETP, CFD, CGREF1, CHADL, CHEK1, CHEK2, CHGB, CHI3L1, CHI3L2, CHID1, CHIT1, CHL1, CHRNA10, CHRNA2, CHRNB1, CHRNB2, CHRNE, CHST10, CHST11, CHST12, CHST13, CHST2, CHST8, CHSY1, CHUK, CILK1, CILP, CISD1, CKLF, CLCF1, CLCN1, CLCN2, CLCN3, CLEC10A, CLEC11A, CLK4, CLSTN1, CLU, CMKLR1, CNDP1, CNGA1, CNGA4, CNP, CNR1, CNR2, CNTNAP3, COCH, COL10A1, COL11A2, COL13A1, COL15A1, COL17A1, COL18A1, COL19A1, COL1A1, COL23A1, COL24A1, COL26A1, COL27A1, COL4A1, COL4A2, COL4A3, COL5A1, COL5A2, COL5A3, COL6A1, COL6A2, COL6A3, COL7A1, COL8A2, COL9A2, COL9A3, COLQ, COMT, COQ8A, COQ8B, CORIN, COXFA4, CPA3, CPA5, CPAMD8, CPM, CPQ, CPT1A, CPT1B, CPT2, CPXM1, CR1, CR1L, CR2, CRB2, CREG1, CRELD2, CRHR2, CRIM1, CRISP2, CRISP3, CRISPLD2, CRTAM, CRTAP, CRY2, CSF1, CSF1R, CSF2RB, CSF3R, CSK, CSNK1A1, CSNK1A1L, CSNK1D, CSNK1E, CSNK1G1, CSNK1G2, CSNK1G3, CSNK2A1, CSNK2A2, CST3, CST7, CTBS, CTDSP1, CTLA4, CTNNB1, CTRC, CTSA, CTSB, CTSC, CTSD, CTSE, CTSF, CTSG, CTSH, CTSK, CTSS, CTSW, CTSZ, CX3CR1, CXCL1, CXCL10, CXCL16, CXCL5, CXCL6, CXCL8, CXCL9, CXCR1, CXCR2, CXCR4, CXCR6, CYB5D2, CYB5R3, CYP11A1, CYP17A1, CYP1B1, CYP21A2, CYP24A1, CYP26B1, CYP27A1, CYP2C8, CYP2D6, CYP2E1, CYP2J2, CYP2R1, CYP2S1, CYP2U1, CYP46A1, CYP4B1, CYP4F12, CYP4F22, CYP4F3, CYP4V2, CYP51A1, CYSLTR2, CYTL1, DAG1, DAGLA, DAGLB, DAPK1, DAPK2, DAPK3, DBH, DCK, DCLK2, DCPS, DCT, DDO, DDOST, DDR1, DEAF1, DEFA3, DEFA4, DERL1, DGAT1, DHCR7, DHFR, DHFR2, DHODH, DHRS1, DHRS12, DHRS13, DHRS3, DHRS4, DHRS4L2, DHRS7, DHRS7B, DHRS9, DKK2, DKK3, DLD, DLK1, DMKN, DMPK, DNAJB11, DNASE1, DNASE1L3, DNMT3A, DNMT3B, DNPEP, DOT1L, DPEP2, DPEP3, DPP4, DPP7, DPP8, DPP9, DPYD, DRAXIN, DRD4, DST, DSTYK, DUSP3, DUT, DYRK1A, DYRK1B, DYRK4, EBPL, ECE1, ECM1, ECRG4, EDAR, EDEM2, EDN1, EDN3, EEF2, EFEMP2, EFNA1, EFNA5, EGF, EGFL8, EGLN1, EGLN2, EGLN3, EHMT1, EHMT2, EIF2AK1, EIF2AK2, EIF2AK3, EIF2AK4, EIF4A1, EIF4E, EIF4H, ELANE, ELOVL6, EMC10, EMID1, EMILIN2, ENC1, ENDOU, ENG, ENGASE, ENHO, ENPP1, ENPP2, ENPP3, ENPP5, ENTPD1, ENTPD6, EP300, EPAS1, EPDR1, EPHA1, EPHA10, EPHA4, EPHB1, EPHB2, EPHB3, EPHB4, EPHB6, EPHX1, EPHX2, EPOR, ERAP1, ERBB2, ERBB3, ERBIN, ERCC5, EREG, ERN1, ERO1A, ERP29, ERP44, ESAM, ESM1, ESR1, ESR2, ESRRA, EVI2B, EXTL2, F10, F11R, F12, F13A1, F2R, F2RL1, F2RL3, F5, F7, FAAH, FAM20A, FAM20C, FAM3B, FAM3C, FARS2, FAS, FASLG, FASN, FAT4, FBLN2, FBLN5, FBLN7, FBN1, FBN2, FBP1, FCAR, FCER1A, FCER2, FCGBP, FCGR1A, FCGR2A, FCGR2B, FCGR2C, FCGR3A, FCGR3B, FCGRT, FCN1, FCRL2, FCRL3, FCRL5, FCRL6, FCRLA, FDFT1, FDPS, FER, FES, FFAR2, FFAR3, FFAR4, FGF17, FGF2, FGFBP2, FGFBP3, FGFR1, FGFR2, FGFR4, FGFRL1, FGL2, FGR, FKBP11, FKBP15, FKBP1A, FKBP1B, FKBP2, FKBP4, FKBP7, FKBP9, FKRP, FKTN, FLRT1, FLT1, FLT3, FLT3LG, FLT4, FMO4, FMO5, FN1, FNDC5, FNTA, FNTB, FOLR2, FOLR3, FOS, FPGS, FPR1, FPR2, FPR3, FST, FSTL1, FSTL3, FSTL4, FUCA1, FUCA2, FURIN, FXYD2, FYN, FZD3, GAA, GABBR1, GABRD, GABRR2, GAK, GALC, GALE, GALK1, GALNS, GALNT1, GALNT2, GANAB, GANC, GAPDH, GART, GAS6, GBA1, GBA2, GCK, GCLC, GDF10, GDF11, GDF15, GDF7, GDF9, GFER, GFM2, GFOD2, GFPT1, GGCX, GGH, GGPS1, GGT1, GGT5, GGT7, GH1, GHRL, GIPR, GLB1, GLIPR1L1, GLO1, GLP1R, GLUL, GMNN, GNAS, GNLY, GNPTG, GNRH1, GNS, GP1BA, GP5, GPA33, GPBAR1, GPC1, GPC2, GPD2, GPI, GPLD1, GPM6A, GPNMB, GPR132, GPR141, GPR15, GPR153, GPR160, GPR161, GPR162, GPR17, GPR171, GPR183, GPR19, GPR20, GPR25, GPR27, GPR3, GPR35, GPR42, GPR55, GPR65, GPR68, GPR75, GPR83, GPR84, GPR85, GPX1, GPX2, GPX3, GPX4, GPX7, GREM2, GRIK1, GRIK3, GRIK4, GRIN2D, GRIN3A, GRIN3B, GRK3, GRK4, GRK5, GRK6, GRK7, GRM2, GRN, GSK3B, GSN, GSR, GSS, GSTA4, GSTCD, GSTK1, GSTM1, GSTM2, GSTM3, GSTM4, GSTM5, GSTO1, GSTO2, GSTP1, GSTT1, GSTZ1, GUCY1A1, GUCY2C, GUCY2D, GUSB, GYPA, GYPC, GYPE, GZMA, GZMB, GZMH, GZMK, GZMM, H1-0, H1-2, H1-4, H3-3A, H3-3B, H3C2, H3C4, H3C6, H4C12, H4C16, H4C5, H4C8, H6PD, HABP4, HAGH, HAPLN3, HBEGF, HCAR1, HCAR2, HCAR3, HCK, HCN3, HDAC1, HDAC10, HDAC3, HDAC4, HDAC7, HDGF, HEBP1, HEXA, HFE, HGF, HIF1A, HILPDA, HIPK1, HIPK2, HIPK3, HKDC1, HLA-DOB, HLCS, HMGB1, HMGCR, HMOX1, HNMT, HNRNPA1, HP, HPD, HPGD, HPGDS, HPSE, HPX, HRAS, HRH1, HRH4, HS3ST1, HSD17B1, HSD17B11, HSD17B14, HSD17B3, HSD17B7, HSD3B7, HSP90AA1, HSP90AB1, HSP90B1, HSPA1B, HSPA5, HSPB1, HSPG2, HSPH1, HTR3A, HTR3B, HTR6, HTRA1, HTRA3, HTRA4, HTT, HYAL3, IARS1, ICAM1, ICAM2, ICAM3, ICMT, ICOS, IDE, IDO1, IFI30, IFIT1, IFITM1, IFNAR1, IFNAR2, IFNG, IFNGR1, IFNGR2, IFNL1, IGF1R, IGF2, IGF2R, IGFALS, IGFBP2, IGFBP3, IGFBP4, IGFBP6, IGFBP7, IGLL1, IGLL5, IGSF11, IGSF8, IK, IKBKB, IKBKE, IL10, IL10RA, IL10RB, IL11RA, IL12A, IL12RB1, IL12RB2, IL15, IL15RA, IL16, IL17D, IL17RA, IL17RB, IL17RC, IL17RE, IL18, IL18BP, IL18R1, IL18RAP, IL1R1, IL1R2, IL1RAP, IL1RN, IL20RB, IL21R, IL23A, IL24, IL27, IL2RA, IL2RB, IL31RA, IL32, IL33R, IL34, IL4, IL40, IL4I1, IL4R, IL6, IL6R, IL6ST, IL7, IL7R, ILK, IMPA1, IMPA2, IMPDH1, IMPDH2, IMPG2, INHBB, INSL3, INSR, IRAK2, IRAK3, IRAK4, ISG15, ITGA1, ITGA10, ITGA2, ITGA3, ITGA4, ITGA5, ITGA6, ITGA7, ITGA9, ITGAD, ITGAE, ITGAM, ITGAV, ITGAX, ITGB1, ITGB2, ITGB3, ITGB5, ITGB7, ITIH2, ITIH3, ITIH4, ITK, ITLN1, ITM2B, ITPR1, ITPR2, ITPR3, IVNS1ABP, JAG1, JAK1, JAK2, JAK3, JAM2, JAM3, JAML, JUN, KALRN, KARS1, KAT2B, KBTBD11, KBTBD2, KBTBD7, KBTBD8, KCNA2, KCNA3, KCNA6, KCNB1, KCNC3, KCNC4, KCNE1, KCNG1, KCNG2, KCNH2, KCNH3, KCNH8, KCNJ10, KCNJ11, KCNJ12, KCNJ15, KCNJ2, KCNK13, KCNK17, KCNK5, KCNK6, KCNK7, KCNMA1, KCNN3, KCNN4, KCNQ1, KCNQ4, KCNQ5, KCNS1, KCNT1, KDM1A, KDM1B, KDM4C, KDSR, KEAP1, KHK, KIF11, KIR2DL1, KIR2DL3, KIR2DL4, KIR2DS4, KIR3DL1, KIR3DL2, KISS1R, KL, KLF5, KLHL12, KLHL17, KLHL18, KLHL2, KLHL20, KLHL21, KLHL22, KLHL23, KLHL24, KLHL25, KLHL26, KLHL27, KLHL28, KLHL29, KLHL3, KLHL30, KLHL32, KLHL33, KLHL35, KLHL36, KLHL5, KLHL6, KLHL7, KLHL8, KLHL9, KLK1, KLK14, KLKB1, KLRC1, KLRC2, KLRD1, KLRK1, KMO, KRT18, KSR1, KYNU, L3MBTL1, LACTB, LAD1, LAG3, LAIR1, LAIR2, LAMA2, LAMA5, LAMB2, LAMB3, LAMC1, LAMC3, LAMP3, LAP3, LARS1, LATS2, LCAT, LCN8, LDHA, LDHB, LDLR, LEAP2, LEFTY1, LEPR, LGALS1, LGALS3, LGALS3BP, LGALS8, LGALS9, LGMN, LGR4, LGR6, LIG1, LILRA1, LILRA2, LILRA3, LILRA4, LILRA5, LILRA6, LILRB1, LILRB2, LILRB4, LILRB5, LIMK1, LIMK2, LINGO2, LIPA, LIPC, LIPE, LIPH, LIPM, LIPN, LMAN1, LMCD1, LMNA, LMTK1, LMTK2, LMTK3, LNPEP, LOX, LOXL2, LOXL3, LPAR1, LPAR2, LPAR3, LPAR5, LPAR6, LPL, LRG1, LRP1, LRP8, LRPAP1, LRRC17, LRRC4, LRRC4B, LRRK1, LRRK2, LRRN1, LRRN3, LSS, LTA, LTA4H, LTB, LTB4R, LTB4R2, LTBP2, LTBP3, LTBP4, LTBR, LTF, LY75, LY86, LY9, LY96, LYG1, LYPD5, LYZ, MADCAM1, MAG, MAK, MAN2B1, MANBA, MANF, MAP2K1, MAP2K2, MAP2K3, MAP2K4, MAP2K5, MAP3K1, MAP3K10, MAP3K11, MAP3K12, MAP3K13, MAP3K14, MAP3K2, MAP3K3, MAP3K4, MAP3K5, MAP3K6, MAP3K7, MAP3K8, MAP3K9, MAP4K1, MAP4K2, MAP4K4, MAP4K5, MAPK1, MAPK11, MAPK13, MAPK14, MAPK3, MAPK6, MAPK7, MAPK8, MAPK9, MAPKAPK2, MAPKAPK3, MAPKAPK5, MARK2, MARK3, MARK4, MASP2, MAST2, MAST3, MAST4, MASTL, MATK, MATN2, MBNL1, MBTPS1, MC1R, MCHR1, MCL1, MCOLN1, MCOLN2, MCOLN3, MDM2, ME1, MELTF, MERTK, METAP1, METAP2, METRN, MFAP1, MFGE8, MFNG, MGAM, MGAT4A, MGLL, MGMT, MGP, MGST1, MGST2, MGST3, MIF, MINK1, MINPP1, MITF, MKNK1, MKNK2, MLKL, MLX, MLYCD, MME, MMEL1, MMP1, MMP11, MMP14, MMP15, MMP17, MMP19, MMP24, MMP25, MMP28, MMP9, MMRN1, MMRN2, MOK, MPI, MPL, MPO, MPZ, MPZL3, MR1, MRGPRE, MS4A1, MSLN, MSR1, MST1, MTAP, MTOR, MUC16, MUC4, MUC6, MVD, MYDGF, MYLK, MYLK4, MYO3B, NAAA, NAALAD2, NAGA, NAGLU, NAMPT, NAPSA, NAT1, NAXE, NBL1, NCAM1, NCEH1, NCOA3, NCOR2, NCR1, NCR3, NCSTN, NDFIP1, NECTIN1, NECTIN2, NECTIN3, NEGR1, NEK1, NEK10, NEK11, NEK3, NEK4, NEK6, NEK7, NEK8, NEK9, NELL2, NENF, NETO2, NEU1, NFKB1, NFKBIA, NGFR, NID1, NID2, NISCH, NKTR, NLGN2, NLRP3, NMB, NMT1, NMUR1, NOD1, NOD2, NODAL, NOG, NOS2, NOS3, NOTCH1, NOTCH2, NOTCH4, NPC1, NPPA, NPTX2, NQO1, NQO2, NR1D1, NR1D2, NR1H2, NR1H3, NR1I2, NR1I3, NR2C1, NR2C2, NR2F6, NR3C1, NR3C2, NR4A2, NR6A1, NRBP1, NRG1, NRP1, NRXN1, NT5E, NTN1, NTNG1, NTSR1, NUAK1, NUAK2, NUCB1, NUCB2, NUP210, NUP62, OAS1, OBSCN, OCLN, ODC1, OGA, OLFM4, OLFML1, OLFML2A, OLFML2B, OLR1, OMG, OPN1SW, OPN3, OPRL1, ORM1, ORM2, OVCH1, OVGP1, OXER1, OXSR1, OXTR, P2RX1, P2RX4, P2RX5, P2RX6, P2RX7, P2RY1, P2RY12, P2RY13, P2RY14, P2RY2, P2RY6, P3H1, P4HA1, P4HTM, PAK1, PAK2, PAK4, PAK6, PAM, PAOX, PARM1, PARP1, PARP2, PARP4, PASK, PCOLCE, PCOLCE2, PCSK5, PCSK6, PCSK7, PCYOX1, PCYOX1L, PDCD1, PDCD1LG2, PDCD4, PDE1B, PDE2A, PDE3B, PDE4A, PDE4B, PDE4D, PDE5A, PDE6B, PDE6C, PDE6D, PDE6G, PDE6H, PDE7A, PDE7B, PDE8A, PDE8B, PDE9A, PDF, PDGFA, PDGFB, PDGFC, PDGFD, PDIA3, PDIA6, PDK1, PDZD2, PEAK1, PEPD, PF4, PF4V1, PGD, PGF, PGGT1B, PGLYRP1, PGLYRP2, PHKG1, PHKG2, PHOSPHO1, PI16, PI3, PIGF, PIGK, PIGT, PIK3C2A, PIK3C2B, PIK3C3, PIK3CA, PIK3CB, PIK3CD, PIK3CG, PIK3IP1, PIK3R1, PIK3R4, PIM1, PIM3, PIN1, PINK1, PIP4K2B, PIP4K2C, PIP5K1A, PIP5K1C, PKD2, PKD2L1, PKD2L2, PKN1, PKN3, PLA2G12A, PLA2G15, PLA2G2C, PLA2G4A, PLA2G4B, PLA2G6, PLA2G7, PLAA, PLAT, PLAU, PLAUR, PLBD1, PLBD2, PLCG2, PLD1, PLD2, PLEK, PLGLB1, PLIN2, PLK1, PLK2, PLK3, PLOD1, PLSCR1, PLTP, PLXNB1, PLXNC1, PMEL, PMP22, PNMT, PNP, PODN, POGLUT1, POLB, POLD1, POLE, POMC, PON2, POR, PPARA, PPARD, PPARG, PPAT, PPIA, PPIB, PPID, PPIE, PPIF, PPIG, PPIH, PPIL1, PPIL2, PPIL3, PPIL6, PPM1B, PPME1, PPOX, PPP1CA, PPP3CA, PPP5C, PPT1, PPWD1, PRADC1, PRB3, PRCP, PREP, PRF1, PRG4, PRKAA1, PRKAB1, PRKCA, PRKCB, PRKCD, PRKCE, PRKCH, PRKCI, PRKCQ, PRKCSH, PRKCZ, PRKD1, PRKD2, PRKD3, PRKG1, PRKG2, PRLR, PRMT3, PRNP, PROC, PROCR, PROK2, PROS1, PROZ, PRP4K, PRPF4, PRR29, PRR4, PRRT3, PRSS22, PRSS3, PRSS33, PRSS36, PRSS53, PRTN3, PSAP, PSEN1, PSEN2, PSENEN, PSKH1, PSMA2, PSMA4, PSMA6, PSMA7, PSMB1, PSMB10, PSMB11, PSMB3, PSMB4, PSMB5, PSMB6, PSMB7, PSMB8, PSMB9, PSMG3, PSPN, PTAFR, PTGDR, PTGDR2, PTGDS, PTGER2, PTGER4, PTGES, PTGFR, PTGFRN, PTGIR, PTGS1, PTGS2, PTH2R, PTK2, PTK2B, PTK6, PTK7, PTP4A1, PTP4A2, PTPN1, PTPN11, PTPN12, PTPN13, PTPN2, PTPN22, PTPN7, PTPRA, PTPRB, PTPRC, PTPRF, PTPRG, PTPRJ, PTPRN, PTPRS, PTX3, PVR, PXDN, PXDNL, PYGL, QDPR, QPCT, QSOX1, QSOX2, RAB35, RAD51, RAF1, RAMP1, RAMP3, RANBP2, RARA, RARB, RARG, RASGRP3, RB1, RBBP9, RCE1, RECQL, RELA, RELT, RET, RETN, REV3L, RGS12, RHCE, RHD, RIOK1, RIOK2, RIOK3, RIPK1, RIPK2, RIPK3, RIPK4, RLN1, RLN2, RNASE1, RNASE2, RNASE3, RNASE6, RNASEH1, RNASET2, RNLS, RNPEP, ROCK1, ROCK2, ROR1, ROR2, RORA, RORC, RPN1, RPN2, RPS6KA1, RPS6KA2, RPS6KA4, RPS6KA5, RPS6KB1, RPS6KB2, RPS6KL1, RRM1, RRM2B, RSPO4, RTN3, RTN4, RTN4R, RTN4RL1, RXFP2, RXRA, RYK, RYR1, RYR2, S100A12, S100A13, S100A8, S100A9, S100B, S1PR1, S1PR2, S1PR3, S1PR4, S1PR5, SAE1, SAMD1, SARAF, SBK1, SCARB1, SCD, SCD5, SCG5, SCGB1C1, SCGB3A1, SCGB3A2, SCN2B, SCN3A, SCN4A, SCN5A, SCN8A, SCN9A, SCNN1A, SCNN1D, SCP2, SCPEP1, SDC2, SDC4, SDR42E1, SECTM1, SELENOS, SELL, SELP, SLC18A1, SLC18A2, SLC1A3, SLC1A7, SLC22A1, SLC22A14, SLC22A15, SLC22A16, SLC22A17, SLC22A3, SLC22A31, SLC22A4, SLC22A5, SLC24A1, SLC27A1, SLC27A4, SLC28A3, SLC29A1, SLC29A2, SLC29A3, SLC2A1, SLC2A4, SLC2A5, SLC39A6, SLC3A2, SLC40A1, SLC41A2, SLC44A1, SLC47A1, SLC4A1, SLC5A10, SLC5A11, SLC5A2, SLC5A3, SLC5A6, SLC5A9, SLC67A1, SLC6A12, SLC6A13, SLC6A16, SLC9A1, SLC9A3, SLCO3A1, SLCO4A1, SLCO4C1, SLCO5A1, SLK, SLPI, SMAD3, SMC3, SMG1, SMO, SMPD1, SMPD2, SMPDL3A, SMPDL3B, SNAP23, SNAP29, SNCA, SNRK, SOAT1, SOAT2, SOD1, SOD2, SORD, SPACA3, SPARC, SPEG, SPHK1, SPINK2, SPINT1, SPINT2, SPOCK1, SPOCK2, SPON2, SPP1, SPX, SQLE, SRC, SRD5A1, SRD5A3, SRGN, SRM, SRPK1, SRPK2, SSR1, SSTR3, ST14, ST3GAL1, ST3GAL2, ST3GAL4, ST6GAL1, STAT1, STAT3, STAT5A, STAT5B, STAT6, STIM2, STK10, STK11, STK17A, STK17B, STK24, STK25, STK3, STK32B, STK32C, STK33, STK35, STK36, STK38, STK38L, STK39, STK4, STK40, STKLD1, STX1A, STYK1, SUCNR1, SULT1A1, SULT1B1, SULT2B1, SUMF1, SV2A, SYK, TAB1, TAC3, TAC4, TACR2, TAF1A, TAFA1, TAOK3, TAPBPL, TARS1, TAS1R3, TBK1, TBXA2R, TBXAS1, TCN1, TCN2, TDP1, TEC, TECTA, TEK, TESK1, TESK2, TEX101, TEX14, TF, TFF3, TFPI, TFRC, TG, TGFA, TGFB2, TGFB3, TGFBI, TGFBR1, TGFBR2, TGFBR3, TGM1, TGM2, TGM3, THBD, THBS1, THBS2, THBS3, THBS4, THNSL2, THRA, THRB, TIE1, TIMP2, TIMP3, TK1, TK2, TKT, TLK1, TLR1, TLR10, TLR2, TLR3, TLR4, TLR5, TLR6, TLR9, TM2D1, TM4SF1, TMED1, TMED10, TMED9, TMEM123, TMEM9B, TMIGD2, TNF, TNFAIP2, TNFAIP6, TNFRSF10A, TNFRSF10B, TNFRSF10C, TNFRSF10D, TNFRSF11A, TNFRSF13B, TNFRSF13C, TNFRSF14, TNFRSF17, TNFRSF18, TNFRSF19, TNFRSF1A, TNFRSF1B, TNFRSF21, TNFRSF25, TNFRSF4, TNFRSF8, TNFRSF9, TNFSF10, TNFSF12, TNFSF13, TNFSF13B, TNFSF14, TNFSF4, TNFSF8, TNIK, TNK1, TNK2, TNKS, TNNC1, TNXB, TOP1MT, TOP2B, TOR2A, TP53, TPBG, TPCN1, TPCN2, TPH1, TPMT, TPO, TPP1, TPSAB1, TPSD1, TRAP1, TREM1, TRIB3, TRIO, TRPC1, TRPC3, TRPC6, TRPM2, TRPM4, TRPM6, TRPM7, TRPV1, TRPV2, TRPV3, TRPV4, TRPV5, TRPV6, TSG101, TSHR, TSPEAR, TSPO, TSSK4, TSSK6, TTBK2, TTK, TTL, TTN, TUB, TUBA1A, TUBA1B, TUBA1C, TUBA4A, TUBB, TUBB1, TUBB2A, TUBB2B, TUBB4A, TUBB6, TUBD1, TUBE1, TUBG2, TUFT1, TULP2, TULP3, TWSG1, TXK, TXN, TXNDC12, TXNRD2, TXNRD3, TYK2, TYMP, UBA2, UBA6, UBE2N, UCHL1, UCHL3, UGCG, UGGT1, UGT2B11, UGT2B17, UGT2B28, UGT8, UHMK1, ULBP2, ULK1, ULK2, ULK3, ULK4, UMPS, UPK3A, UPP1, UQCC3, USP47, USP7, UTP11, UTS2, VAMP1, VAMP2, VAMP8, VASH1, VCAM1, VCL, VCP, VDR, VEGFA, VEGFB, VIM, VIPR1, VIPR2, VIT, VKORC1, VKORC1L1, VMO1, VN1R1, VPREB1, VRK1, VRK2, VSIG2, VSIR, VSTM1, VWF, WDR1, WDR5, WEE1, WFIKKN1, WNK1, WNK2, WNT10A, WNT10B, WNT11, WNT16, WNT3, WNT5B, WNT7A, XBP1, XCL1, XCL2, XCR1, XYLT1, YARS1, YES1, YWHAG, ZAP70, ZP3
Column: table_s5_outcome_eqtlgen_drug_ed_qfaf056.xlsx-main-Unnamed_3; table_s5_outcome_eqtlgen_drug_ed_qfaf056.xlsx-MRPRESSO-Exposure

Genes (110): ACVR2A, ADAM10, ADAM28, ADHFE1, ADM2, ANGPTL6, ARSA, BCL2L1, BMP1, BMP2K, BTN3A2, CACNA1C, CD27, CD3D, CD3E, CELA1, CHID1, COL4A2, CRISPLD2, CSNK1G1, CYP11A1, CYP4F22, CYP4F3, DCK, DHFR2, DHODH, EDEM2, EDN1, EIF4E, FCGRT, FGFBP2, GFPT1, GGT7, GMNN, GPR160, GPR19, GPR85, HCK, HIPK3, HLA-DOB, HSD17B7, HTR6, IFNG, IL15, ITGB1, ITPR2, KAT2B, KCNK6, KDM4C, KLHL35, LAMA5, LDHB, LILRA1, LMNA, LPAR2, LRPAP1, MMP17, MRGPRE, NCOR2, NOG, NR1H3, NR2F6, NUAK1, NUCB1, OLFML2B, OPN1SW, OXSR1, P2RX4, PAK6, PCOLCE2, PDE7B, PDIA6, PIGK, PIK3C3, PLA2G2C, PPARG, PPIB, PPIL6, PPP3CA, PRKCA, PRMT3, PSMB7, PSMB9, PSPN, PTK2, PTPN13, PTPRJ, QDPR, RARB, RNASE6, S1PR2, SCGB3A1, SELP, SLC67A1, SLCO3A1, SMPD2, SNAP23, STK17A, TAFA1, TESK1, TF, TGM3, TMEM9B, TOP2B, TPCN2, TSSK6, TTBK2, UTP11, VIT, WFIKKN1
Column: table_s5_outcome_eqtlgen_drug_ed_qfaf056.xlsx-Significant_genes_with_ED-exposure

Genes (725): ABAT, ABCA2, ABCA7, ABCC1, ABCC3, ABCC4, ABCC5, ABCG1, ABCG2, ACACB, ACP2, ACP3, ACP5, ACTN4, ADA, ADA2, ADAM12, ADAM28, ADAMTS1, ADAMTS17, ADAMTSL4, ADGRE2, ADGRE3, ADGRG1, ADHFE1, ADK, ADORA1, ADRB1, AGA, AKR1B1, AKR1C1, AKR1C2, AKT1, ALCAM, ALDH1A1, ALDH1B1, ALDH3B1, ALDH5A1, ALDH7A1, ALDH9A1, ALOX15B, ALOX5, ALOX5AP, ANG, ANGPT1, ANGPTL6, ANKK1, ANPEP, ANXA1, AOAH, APEX1, APH1B, APOBEC3G, ARSA, ARSG, ASGR1, ATP1A4, ATP1B1, ATP7B, ATRAID, ATRN, AXIN2, B4GALT1, BACE1, BCAT1, BLK, BLM, BMP1, BMP6, BMP8A, BPHL, BPI, BRPF3, BSG, BST1, BTN3A1, BTN3A3, C1QC, C1QTNF6, C4A, C4BPA, CA2, CACNA1E, CACNB3, CALM2, CAMK1, CAMK1D, CAMK2D, CAMKK2, CASP1, CASP2, CASP3, CASP7, CASP8, CAT, CBLIF, CBLN3, CBR1, CBR3, CCDC3, CCND2, CCR1, CCR4, CCR8, CD151, CD164, CD177, CD209, CD226, CD300A, CD300C, CD300E, CD300LB, CD300LD, CD300LF, CD302, CD320, CD33, CD36, CD4, CD40, CD44, CD47, CD48, CD5, CD52, CD55, CD6, CD63, CD82, CD84, CD86, CD9, CD96, CDA, CDC25B, CDC7, CDH1, CDH13, CDH2, CDK10, CDK11B, CDK5R1, CDK9, CELA1, CES1, CETP, CFD, CHI3L1, CHI3L2, CHST11, CHST13, CHSY1, CILK1, CISD1, CLCN1, CLEC10A, CLK4, CLSTN1, CMKLR1, CNGA1, CNR1, COL18A1, COL23A1, COL4A1, COL6A1, COL6A2, COL9A3, COQ8A, CPA5, CPAMD8, CPQ, CPT1B, CPXM1, CR1, CREG1, CRIM1, CRISPLD2, CSF1R, CSF2RB, CSK, CSNK1D, CSNK1E, CST7, CTSB, CTSC, CTSD, CTSG, CTSH, CTSW, CX3CR1, CXCL1, CXCL16, CXCL5, CYP21A2, CYP24A1, CYP26B1, CYP27A1, CYP2E1, CYP2S1, CYP2U1, CYP4F12, CYP4F22, CYP4F3, CYP4V2, CYTL1, DAGLB, DAPK1, DAPK3, DBH, DCK, DCPS, DDR1, DEFA3, DHFR, DHRS1, DHRS12, DHRS3, DHRS4, DKK3, DPYD, DRAXIN, DSTYK, DUSP3, DYRK4, ECE1, ECRG4, EGLN2, EGLN3, EIF2AK2, ENC1, ENG, ENGASE, ENPP2, ENTPD1, ENTPD6, EPAS1, EPDR1, EPHA1, EPHA4, EPHB1, EPHB3, EPHX2, ERBIN, ERN1, ERO1A, EXTL2, F13A1, F2RL1, F5, FAAH, FAM20C, FAM3B, FARS2, FAS, FBLN5, FBLN7, FBN2, FBP1, FCAR, FCER1A, FCER2, FCGR2B, FCGR3A, FCGR3B, FCN1, FCRL5, FDFT1, FER, FES, FGFR1, FGFR2, FKBP15, FKBP1A, FLT4, FMO4, FNTB, FOLR2, FOLR3, FPR1, FPR2, FPR3, FUCA1, FXYD2, GAA, GABBR1, GALC, GALNS, GANC, GAS6, GBA2, GCLC, GGH, GLB1, GNAS, GNLY, GPM6A, GPNMB, GPR162, GPR19, GPR35, GPR42, GPR55, GPX3, GPX4, GPX7, GRIK4, GRK3, GRK5, GRM2, GSTM1, GSTM2, GSTM3, GSTM5, GYPC, GZMA, GZMK, GZMM, H6PD, HAPLN3, HDAC4, HKDC1, HLA-C, HLA-DOB, HLA-DPA1, HLA-DPB1, HLA-DQA2, HLCS, HNMT, HP, HPD, HPGD, HRAS, HS3ST1, HSD17B11, HSD17B14, HTRA1, IARS1, ICMT, ICOS, IDO1, IFITM1, IFNAR2, IFNGR2, IGFBP7, IGSF11, IL10RA, IL10RB, IL11RA, IL12RB2, IL15RA, IL16, IL17RA, IL17RB, IL18R1, IL18RAP, IL1R1, IL21R, IL40, IMPA1, IMPA2, INSL3, INSR, IRAK3, ITGA1, ITGA2, ITGA4, ITGAD, ITGAX, ITGB2, ITIH2, ITLN1, ITPR1, ITPR2, ITPR3, IVNS1ABP, JAML, KAT2B, KBTBD11, KCNB1, KCNH2, KCNJ15, KCNJ2, KCNK17, KCNMA1, KCNN4, KCNQ5, KDM1B, KDM4C, KIR2DL3, KIR2DS4, KISS1R, KL, KLHL29, KLHL30, KLHL5, KLHL6, KLHL8, KLKB1, KLRC2, KLRD1, KMO, KSR1, KYNU, LAIR1, LAMB3, LEPR, LGALS3BP, LGALS8, LGALS9, LGR6, LIG1, LILRA1, LILRA2, LILRA4, LILRA5, LILRA6, LILRB1, LILRB2, LILRB4, LILRB5, LIMK1, LINGO2, LIPA, LIPC, LIPN, LPAR1, LPAR2, LRRK1, LRRK2, LRRN1, LRRN3, LSS, LTA4H, LTBP2, LTBP3, LTBR, LY86, LYZ, MADCAM1, MAN2B1, MANF, MAP3K11, MAP3K2, MAP3K6, MAP3K8, MAPK14, MAPK9, MAPKAPK5, MARK2, MARK3, MATK, MBTPS1, MC1R, MCOLN2, MERTK, METAP2, MFNG, MGLL, MGMT, MGST2, MGST3, MINK1, MKNK2, MME, MPZL3, MR1, MSLN, MSR1, MTAP, MUC16, MUC4, MVD, MYLK4, MYO3B, NAAA, NCAM1, NCEH1, NCOA3, NCOR2, NCR1, NCSTN, NECTIN2, NECTIN3, NEK6, NFKBIA, NKTR, NLGN2, NLRP3, NOTCH2, NPC1, NQO2, NR1H3, NR2C2, NR2F6, NRG1, NT5E, NTSR1, NUCB1, NUP62, OAS1, OLFM4, OLFML2B, OPN1SW, OPRL1, ORM1, ORM2, OVGP1, OXTR, P2RX1, P2RX4, P2RX7, P2RY12, P2RY13, PAM, PAOX, PASK, PCSK5, PCSK6, PCYOX1L, PDCD1, PDE2A, PDE4A, PDE9A, PDGFD, PDIA6, PF4V1, PGGT1B, PHOSPHO1, PI16, PIK3C2A, PIK3IP1, PIK3R1, PIM1, PIM3, PKD2, PKD2L1, PKN1, PLA2G7, PLBD1, PLCG2, PLD1, PLEK, PLIN2, PLTP, PLXNC1, PNP, PODN, POGLUT1, PON2, POR, PPARD, PPARG, PPIE, PPIF, PPIL3, PPOX, PPP3CA, PPT1, PRKAB1, PRKCA, PRKCB, PRKCE, PRKCQ, PRKD2, PRKD3, PRKG1, PRNP, PROK2, PRR4, PRRT3, PSMG3, PTGER4, PTGES, PTGFR, PTK2B, PTPN12, PTPN7, PXDN, QDPR, QSOX1, RAMP1, RASGRP3, RECQL, RETN, RGS12, RIPK1, RIPK4, RLN1, RNASE1, RNASE2, RNASE3, RNASE6, RNASET2, RNPEP, RORA, RPN1, RPS6KA2, RPS6KA4, RPS6KA5, RPS6KB2, RSPO4, RYK, RYR1, S100A12, S1PR4, S1PR5, SBK1, SCARB1, SCD5, SCGB3A1, SCGB3A2, SCP2, SELL, SELP, SLC18A1, SLC1A7, SLC22A1, SLC22A15, SLC22A16, SLC22A17, SLC22A4, SLC22A5, SLC24A1, SLC27A1, SLC29A3, SLC5A11, SLC6A12, SLC6A13, SLC9A3, SLCO3A1, SMAD3, SMPD2, SNAP29, SNCA, SOAT1, SPHK1, SPINK2, SPINT2, SPP1, SRD5A3, SRPK1, SSR1, ST14, ST3GAL1, ST3GAL2, ST6GAL1, STAT6, STK10, STK11, STK17B, STK32C, STK33, STK39, SULT1A1, SUMF1, SYK, TAFA1, TAPBPL, TBXAS1, TCN1, TEK, TFF3, TFRC, TG, TGFB3, TGFBI, TGM3, THBS1, THBS2, THBS3, THNSL2, TIMP2, TKT, TLK1, TM2D1, TM4SF1, TMED9, TMEM123, TNFRSF10B, TNFRSF10D, TNFRSF13C, TNFRSF4, TNFRSF9, TNFSF13B, TNFSF4, TNFSF8, TNIK, TPCN2, TPMT, TPP1, TPSAB1, TRAP1, TREM1, TRIB3, TRPC3, TRPM2, TRPM4, TRPM6, TSPEAR, TUBA1C, TUBB, TUBB2A, TUBB6, TUFT1, TXNRD2, TYMP, UGGT1, ULK4, UTS2, VAMP1, VAMP8, VASH1, VCL, VDR, VKORC1L1, VMO1, VPREB1, VSIR, VSTM1, VWF, XBP1, XCL1, XCL2, XYLT1
Column: table_s5_outcome_eqtlgen_drug_ed_qfaf056.xlsx-pleiotropy-ENSG00000080815

Genes (728): ABAT, ABCA2, ABCA7, ABCC1, ABCC3, ABCC4, ABCC5, ABCG1, ABCG2, ACACA, ACACB, ACP2, ACP3, ACP5, ACTN4, ADA, ADA2, ADAM12, ADAM28, ADAMTS1, ADAMTS17, ADAMTSL4, ADGRE2, ADGRE3, ADGRG1, ADHFE1, ADK, ADORA1, ADRB1, AGA, AKR1B1, AKR1C1, AKR1C2, AKT1, ALCAM, ALDH1A1, ALDH1B1, ALDH3B1, ALDH5A1, ALDH7A1, ALDH9A1, ALOX15B, ALOX5, ALOX5AP, ANG, ANGPT1, ANGPTL6, ANKK1, ANPEP, ANXA1, AOAH, APEX1, APH1B, APOBEC3G, ARSA, ARSG, ASGR1, ATP1A4, ATP1B1, ATP7B, ATRAID, ATRN, AXIN2, B4GALT1, BACE1, BCAT1, BLK, BLM, BMP1, BMP6, BMP8A, BPHL, BPI, BRPF3, BSG, BST1, BTN3A1, BTN3A3, C1QC, C1QTNF6, C4A, C4BPA, CA2, CACNA1E, CACNB3, CALM2, CAMK1, CAMK1D, CAMK2D, CAMKK2, CASP1, CASP2, CASP3, CASP7, CASP8, CAT, CBLN3, CBR1, CBR3, CCDC3, CCL23, CCND2, CCR1, CCR4, CCR8, CD151, CD164, CD177, CD209, CD226, CD300A, CD300C, CD300E, CD300LB, CD300LD, CD300LF, CD302, CD320, CD33, CD36, CD4, CD40, CD44, CD47, CD48, CD5, CD52, CD55, CD6, CD63, CD82, CD84, CD86, CD9, CD96, CDA, CDC25B, CDC7, CDH1, CDH13, CDH2, CDK10, CDK11B, CDK5R1, CDK9, CELA1, CES1, CETP, CFD, CHI3L1, CHI3L2, CHST11, CHST13, CHSY1, CILK1, CISD1, CLCN1, CLEC10A, CLK4, CLSTN1, CMKLR1, CNGA1, CNR1, COL18A1, COL23A1, COL4A1, COL6A1, COL6A2, COL9A3, COQ8A, CPA5, CPAMD8, CPQ, CPT1B, CPXM1, CR1, CREG1, CRIM1, CRISPLD2, CSF1R, CSF2RB, CSK, CSNK1D, CSNK1E, CST7, CTSB, CTSC, CTSD, CTSG, CTSH, CTSW, CX3CR1, CXCL1, CXCL16, CXCL5, CYP21A2, CYP24A1, CYP26B1, CYP27A1, CYP2E1, CYP2S1, CYP2U1, CYP4F12, CYP4F22, CYP4F3, CYP4V2, CYTL1, DAGLB, DAPK1, DAPK3, DBH, DCK, DCPS, DDR1, DEFA3, DHFR, DHRS1, DHRS12, DHRS3, DHRS4, DKK3, DPYD, DRAXIN, DSTYK, DUSP3, DYRK4, ECE1, ECRG4, EGLN2, EGLN3, EIF2AK2, ENC1, ENG, ENGASE, ENPP2, ENTPD1, ENTPD6, EPAS1, EPDR1, EPHA1, EPHA4, EPHB1, EPHB3, EPHX2, ERBIN, ERN1, ERO1A, EXTL2, F13A1, F2RL1, F5, FAAH, FAM20C, FAM3B, FARS2, FAS, FBLN5, FBLN7, FBN2, FBP1, FCAR, FCER1A, FCER2, FCGBP, FCGR2B, FCGR2C, FCGR3A, FCGR3B, FCN1, FCRL5, FDFT1, FER, FES, FGFR1, FGFR2, FKBP15, FKBP1A, FLT4, FMO4, FNTB, FOLR2, FOLR3, FPR1, FPR2, FPR3, FUCA1, FXYD2, GAA, GABBR1, GALC, GALNS, GANC, GAS6, GBA2, GCLC, GGH, GLB1, GNAS, GNLY, GPM6A, GPNMB, GPR162, GPR19, GPR35, GPR42, GPR55, GPX3, GPX4, GPX7, GRIK4, GRK3, GRK5, GRM2, GSTM1, GSTM2, GSTM3, GSTM5, GSTT1, GYPC, GZMA, GZMK, GZMM, H6PD, HAPLN3, HDAC4, HKDC1, HLA-DOB, HLCS, HNMT, HP, HPD, HPGD, HRAS, HS3ST1, HSD17B11, HSD17B14, HTRA1, IARS1, ICMT, ICOS, IDO1, IFITM1, IFNAR2, IFNGR2, IGFBP7, IGSF11, IL10RA, IL10RB, IL11RA, IL12RB2, IL15RA, IL16, IL17RA, IL17RB, IL18R1, IL18RAP, IL1R1, IL21R, IL40, IMPA1, IMPA2, INSL3, INSR, IRAK3, ITGA1, ITGA2, ITGA4, ITGAD, ITGAX, ITGB2, ITIH2, ITLN1, ITPR1, ITPR2, ITPR3, IVNS1ABP, JAML, KAT2B, KBTBD11, KCNB1, KCNH2, KCNJ15, KCNJ2, KCNK17, KCNMA1, KCNN4, KCNQ5, KDM1B, KDM4C, KIR2DL3, KIR2DS4, KISS1R, KL, KLHL29, KLHL30, KLHL5, KLHL6, KLHL8, KLKB1, KLRC2, KLRD1, KMO, KSR1, KYNU, LAIR1, LAMB3, LEPR, LGALS3BP, LGALS8, LGALS9, LGR6, LIG1, LILRA1, LILRA2, LILRA3, LILRA4, LILRA5, LILRA6, LILRB1, LILRB2, LILRB4, LILRB5, LIMK1, LINGO2, LIPA, LIPC, LIPN, LPAR1, LPAR2, LRRK1, LRRK2, LRRN1, LRRN3, LSS, LTA4H, LTBP2, LTBP3, LTBR, LY86, LYZ, MADCAM1, MAN2B1, MANF, MAP3K11, MAP3K2, MAP3K6, MAP3K8, MAPK14, MAPK9, MAPKAPK5, MARK2, MARK3, MATK, MBTPS1, MC1R, MCOLN2, MERTK, METAP2, MFNG, MGLL, MGMT, MGST2, MGST3, MINK1, MKNK2, MME, MPZL3, MR1, MSLN, MSR1, MTAP, MUC16, MUC4, MVD, MYLK4, MYO3B, NAAA, NBL1, NCAM1, NCEH1, NCOA3, NCOR2, NCR1, NCSTN, NECTIN2, NECTIN3, NEK6, NFKBIA, NKTR, NLGN2, NLRP3, NOTCH2, NPC1, NQO2, NR1H3, NR2C2, NR2F6, NRG1, NT5E, NTSR1, NUCB1, NUP62, OAS1, OLFM4, OLFML2B, OPN1SW, OPRL1, ORM1, ORM2, OVGP1, OXTR, P2RX1, P2RX4, P2RX7, P2RY12, P2RY13, PAM, PAOX, PASK, PCSK5, PCSK6, PCYOX1L, PDCD1, PDE2A, PDE4A, PDE9A, PDGFD, PDIA6, PF4V1, PGGT1B, PHOSPHO1, PI16, PIK3C2A, PIK3IP1, PIK3R1, PIM1, PIM3, PKD2, PKD2L1, PKN1, PLA2G7, PLBD1, PLCG2, PLD1, PLEK, PLIN2, PLTP, PLXNC1, PNP, PODN, POGLUT1, PON2, POR, PPARD, PPARG, PPIE, PPIF, PPIL3, PPOX, PPP3CA, PPT1, PRKAB1, PRKCA, PRKCB, PRKCE, PRKCQ, PRKD2, PRKD3, PRKG1, PRNP, PROK2, PRR4, PRRT3, PSMG3, PTGER4, PTGES, PTGFR, PTK2B, PTPN12, PTPN7, PXDN, QDPR, QSOX1, RAMP1, RASGRP3, RECQL, RETN, RGS12, RIPK1, RIPK4, RLN1, RNASE1, RNASE2, RNASE3, RNASE6, RNASET2, RNPEP, RORA, RPN1, RPS6KA2, RPS6KA4, RPS6KA5, RPS6KB2, RSPO4, RYK, RYR1, S100A12, S1PR4, S1PR5, SBK1, SCARB1, SCD5, SCGB3A1, SCGB3A2, SCP2, SELL, SELP, SLC18A1, SLC1A7, SLC22A1, SLC22A15, SLC22A16, SLC22A17, SLC22A4, SLC22A5, SLC24A1, SLC27A1, SLC29A3, SLC5A11, SLC6A12, SLC6A13, SLC9A3, SLCO3A1, SMAD3, SMPD2, SNAP29, SNCA, SOAT1, SOD2, SPHK1, SPINK2, SPINT2, SPP1, SRD5A3, SRPK1, SSR1, ST14, ST3GAL1, ST3GAL2, ST6GAL1, STAT6, STK10, STK11, STK17B, STK32C, STK33, STK39, SULT1A1, SUMF1, SYK, TAFA1, TAPBPL, TBXAS1, TCN1, TEK, TFF3, TFRC, TG, TGFB3, TGFBI, TGM3, THBS1, THBS2, THBS3, THNSL2, TIMP2, TKT, TLK1, TM2D1, TM4SF1, TMED9, TMEM123, TNFRSF10B, TNFRSF10D, TNFRSF13C, TNFRSF4, TNFRSF9, TNFSF13B, TNFSF4, TNFSF8, TNIK, TPCN2, TPMT, TPP1, TPSAB1, TRAP1, TREM1, TRIB3, TRPC3, TRPM2, TRPM4, TRPM6, TSPEAR, TUBA1C, TUBB, TUBB2A, TUBB6, TUFT1, TXNRD2, TYMP, UGGT1, ULK4, UTS2, VAMP1, VAMP8, VASH1, VCL, VDR, VKORC1L1, VMO1, VPREB1, VSIR, VSTM1, VWF, XBP1, XCL1, XCL2, XYLT1
Column: table_s5_outcome_eqtlgen_drug_ed_qfaf056.xlsx-pleiotropy-PSEN1

Paper: PMC12358251 (part 2 of 3)
